Paper: PMC5137802
Source: Rummagene, which extracts columns of genes from supplementary tables. Genes are given as human symbols even where the study used another organism, and not in the table's order.

Column: v1.xml-Table_1-Predisposing_gene
Genes (5): BAP1 FH FLCN MET VHL
